Source: Rummagene, which extracts columns of genes from supplementary tables. Genes are given as human symbols even where the study used another organism, and not in the table's order.

Genes (6): CDKN2A, MCM2, MCM3, PCNA, RFC4, SMARCA4
Column: v1.xml-Table_1-Gene_Upregulated_in_HPV_tumors

Paper: PMC3571652
